Source: Rummagene, which extracts columns of genes from supplementary tables. Genes are given as human symbols even where the study used another organism, and not in the table's order.

Genes (274): ABLIM1, ACIN1, ACTC1, AKAP17A, ALKBH5, ANAPC10, APOH, AQR, ARF5, ATAD3A, ATP5F1A, ATP5F1C, BCAR3, BRCA1, BUD31, CAAP1, CALM2, CALR, CALR3, CAPZA1, CAPZB, CBLL1, CCDC124, CCDC18, CCDC59, CFI, CFL1, CHCHD3, CHD1, CHD2, CHERP, CLK4, CLU, CMAS, CNBP, COA5, COIL, CORO1C, CPSF2, CPSF4, CPSF6, CRIPT, CSNK2A2, CSNK2B, CTTN, CWC22, DBN1, DCAF13, DDX23, DDX27, DDX39B, DHX38, DKC1, DNAJA1, DNAJA3, DSP, DYSF, ECM1, EEA1, EEF1B2, EEF1G, EFTUD2, EIF1AY, EIF4A1, EIF4A3, EIF4B, EIF5A2, EMD, ENO1, EXOSC7, FAU, FGA, FLII, FN1, GATC, GCNT1, H1-0, H2AX, HMGB1, HMGB3, HSPA5, HSPA8, HTRA1, HYOU1, IBTK, IGL, IK, IMMT, IRS4, ITPR1, KCTD17, KCTD5, KIF11, KIN, KPNA1, KPNA5, KRI1, KRT19, LCOR, LIG3, LIMA1, LLPH, LRRFIP2, LUC7L, LUC7L3, LYAR, LZTS1, MAGOH, MAP1S, MAP4K4, MCM7, MFAP1, MKI67, MORF4L2, MPRIP, MRPL10, MRPL14, MRPL33, MRPS18A, MYCBP, MYH10, MYH14, MYL12A, MYL6, MYO1B, MYO1D, N4BP2L2, NCBP1, NEK11, NKAPL, NOC2L, NOD1, NOLC1, NOP2, NRBP1, NTPCR, NUDT21, NUP133, OTUD4, PARP2, PAWR, PCLAF, PGAM5, PHF5A, PIN4, PKD2L2, PKM, PLBD2, PLRG1, PNN, PPAN, PPIG, PPIL4, PPP1CC, PQBP1, PRDX1, PRKCZ, PRKDC, PRMT5, PRP4K, PRPF3, PRPF38B, PRPF4, PRPF6, PRPF8, PTCD3, RACK1, RAD54L, RAI14, RBBP6, RBIS, RBM25, RBM28, RBM4, RBM8A, RBMX2, RFC1, RFC3, RHPN1, RNF216, RPA1, RPA2, RPA3, RPF2, RPL10A, RPL26, RPL34, RPL35A, RPL36, RPS15, RPS20, RPS28, RPS29, RRP1, RRP36, RRS1, SAMD4A, SAMM50, SAP18, SART1, SCAF1, SF3A1, SF3A2, SF3B1, SF3B2, SF3B3, SF3B4, SLC25A3, SLC25A5, SLC26A5, SLC9A7, SLTM, SMC1A, SMU1, SNRNP40, SNRNP70, SNU13, SOAT1, SPTBN1, SRP14, SRRM1, SRRM2, SRSF10, SRSF2, SRSF4, SRSF6, SUB1, SUPT16H, TAF9B, TASOR2, TFIP11, THBS1, THOC1, THOC2, THOC3, THOC5, THOC6, THOC7, TMEM59L, TMOD3, TMPO, TOMM20, TPM3, TPM4, TRA2A, TRIM22, TRMT112, TTN, TUBB, U2SURP, UBAP2L, USP39, UTP11, VDAC2, VIRMA, VPS13D, VRK1, VRK3, WDR5, WDR6, WDR77, WTAP, YTHDC1, YWHAQ, ZC3H11A, ZC3H14, ZC3H18, ZC3H4, ZFHX4, ZFP42, ZKSCAN1, ZMAT5, ZNF22, ZNF706
Column: ACEL-20-e13370-s002.docx-0-Gene
Caption: of the ageing‐associated genes was observed in the whole blood (Figure 1a), skin (Figure **S1**)  Supplementary Material  Click here for additional data file

Genes (5): RRAGA, RRAGB, RRAGC, RRAGD, TSC2
Column: ACEL-20-e13370-s002.docx-4-Gene
Caption: of the ageing‐associated genes was observed in the whole blood (Figure 1a), skin (Figure **S1**)  Supplementary Material  Click here for additional data file

Paper: PMC8208792
